Paper: PMC11508066
Source: Rummagene, which extracts columns of genes from supplementary tables. Genes are given as human symbols even where the study used another organism, and not in the table's order.

Column: ijms-25-11066.nxml-Table_1-Gene
Genes (25): TCHH, GPS1, P2RX7, PDPK1, MAVS, MGME1, PKP4, NEK10, PIAS2, INPP5D, POLL, BARX1, MED1, GRHL2, FAM168A, NOTCH2, SV2C, CDV3, DDX31, HMCN1, PEX5L, SMAD9, ERCC6L2, CHL1, AFAP1

Column: ijms-25-11066.nxml-Table_3-Gene
Genes (11): FERMT2, SPTBN1, TRIM33, TOB1, HSPA5, ZEB2, SOX6, TGFBR3, PRDM16, PXN, PELO

Column: ijms-25-11066.nxml-Table_5-Gene
Genes (45): TFRC, CR1, TAP1, CCR6, PDIA3, IL6, SYK, CD81, CTLA4, NOD1, MLH1, WDFY4, RIF1, C7, TAPBP, MFSD6, IL2RB, ARL8B, BCL2, CD74, CD1B, ZFP36L1, ATG5, MSH6, C6, UNG, IL21R, HSPD1, BCL6, B2M, TRAF6, PRKCD, CCR7, RAB3C, SAMSN1, HLA-DMA, C8A, PTPN6, IL21, TLR4, C2, NFATC2, PPP2R3C, TNFRSF13B, NTN1
